Paper: PMC13650444
Source: Rummagene, which extracts columns of genes from supplementary tables. Genes are given as human symbols even where the study used another organism, and not in the table's order.

Column: v1.xml-TABLE_3-Genotype
Genes (8): DNAAF4 DNAH5 CCDC39 DNAI2 RSPH9 DNAH7 CCDC40 DNAH11
